Source: Rummagene, which extracts columns of genes from supplementary tables. Genes are given as human symbols even where the study used another organism, and not in the table's order.

Genes (7): COXFA4L2 FOXO3 MFN2 PHF23 PINK1 PPARGC1A PRKN
Column: KAUP_17_1822097.nxml--Regulators

Paper: PMC8496714
